Paper: PMC8046351
Source: Rummagene, which extracts columns of genes from supplementary tables. Genes are given as human symbols even where the study used another organism, and not in the table's order.

Column: pgen.1009482.s016.docx-0-Gene_Name
Caption: method [30]. We detected total 71 significant genes with FDR < 0.05 (Fig 4; **S4 Table**)  Novel significant genes identified by VC-TWAS using summary statistics with BGW weights on IGAP summary statistics.(DOCX)  Click here for additional data file
Genes (36): ACOT4, ANKRD30BL, ARHGAP29, BCLAF1, CIMIP5, DESI1, EDRF1, FBXO36, FOXRED2, GDPGP1, GEM, GNAS, GPATCH2, H1-0, HELLS, IGSF6, KITLG, LETMD1, MRPL15, NT5DC3, PBX3, PKD2L1, PPP6R2, PTH1R, RWDD3, SEC23A, SERTM1, SLC39A13, SPEG, TOR4A, TRAF1, TTC21B, VCPIP1, XPO5, ZBTB39, ZXDC

Column: pgen.1009482.s014.docx-0-Gene
Caption: significant genes with respect to AD pathology phenotypes (β-amyloid, tangles and global AD pathology) (**S2 Table**)  Genes with VC-TWAS p-value <0.0013 with respect to at least one AD pathology phenotype and FDR <0.05 by meta VC-TWAS of AD clinical diagnosis.AD risk genes identified by previous GWAS are shaded in grey.(DOCX)  Click here for additional data file
Genes (5): CEACAM19, CLASRP, TOMM40, TRAPPC6A, ZNF234

Column: pgen.1009482.s015.docx-0-Gene_name
Caption: weights, we identified 57 significant risk genes with FDR <0.05 by VC-TWAS (Fig 3A; **S3 Table**)  Significant genes identified by VC-TWAS using IGAP summary statistics with filtered cis-eQTL DPR weights.Significant genes were identified with FDR < 0.05. AD risk genes identified by previous GWAS are shaded in grey.(DOCX)  Click here for additional data file
Genes (31): APOC1, APOE, BCAM, BLOC1S3, CLU, CUTA, DMPK, DMWD, ERCC1, ERCC2, FOSB, GEMIN7, GPR4, ME3, NECTIN2, NKPD1, NLRP2, OSBP, PPP1R37, PRPF19, QPCTL, STX3, SYMPK, TMEM109, TMEM132A, VASP, ZNF221, ZNF222, ZNF226, ZNF230, ZNF233
